Paper: PMC6889229
Gene lists read by software from the paper's tables and supplementary files (Rummagene). Names were converted to human gene symbols, whatever the organism studied; row order is not kept.

Column: mmc8.docx-0-Gene
Caption: in the test set, were associated with survival. The 18 SORs contained 135 genes (**Table S3A**)  Supplementary Table S3ASmallest overlapping regions of aUPD that were associated with overall or recurrence-free survival, and differentially expressed genes in those regions
Genes (112): UNC13B CTSV RANBP6 CNTLN TNFRSF21 LHX6 BARHL1 PIGO TRIM14 BRD10 TSTD2 NDUFA8 RLN2 SLC35F2 HABP4 TMOD1 CUL5 HRCT1 NANS TTF1 KIF24 RAB39A RAB14 CNTFR ATM C5 GGTA1 NPAT ERMP1 OPCML DCTN3 TUSC1 JAK2 FANCG GBA2 NPR2 DDX31 VCP CCL27 ENHO DAB2IP INSL6 MYORG ZNF782 RIC1 CD274 CNTRL GTF3C4 SIGMAR1 NFIB RECK XPA HINT2 STOM GALT POGLUT3 IL11RA CREB3 CORO2A OR2S2 ALKBH8 ATOSB RLN1 RUSC2 TTLL11 CD72 INSL4 MED27 CCL21 FOXE1 DNAI1 TLN1 ELMOD1 TEK PDCD1LG2 SLN TDRD7 DNAJB5 RGP1 CIMIP2B NUDT2 ELAVL2 SETX MOB3B RCL1 CA9 BNC2 TMEM8B MORN5 SPAG8 NCBP1 ARID3C ACAT1 STOML2 OR13J1 ANP32B TESK1 HEMGN ACTL7B SMARCA2 CDC14B SIT1 IFNK CCDC107 GSN ZNF510 NUTM2G TPM2 CCL19 NTNG2 MLANA TBC1D2
